Paper: PMC7227274
Gene lists read by software from the paper's tables and supplementary files (Rummagene). Names were converted to human gene symbols, whatever the organism studied; row order is not kept.

Column: 10020_2020_Article_167.nxml--Gene
Caption: cDNA, DNase-treated total RNA was reverse-transcribed with the High-Capacity cDNA Reverse Transcriptase Kit (Cat. 4,368,8**1**)  Primers for the studyNOS3CXCR4CXCL12TERF1TERF2TERTVEGFA
Genes (7): CXCL12, CXCR4, NOS3, TERF1, TERF2, TERT, VEGFA
